Gene lists read by software from the paper's tables and supplementary files (Rummagene). Names were converted to human gene symbols, whatever the organism studied; row order is not kept.

Genes (118): FAM222B, DLGAP4, SMARCA4, LIN54, ATP2A2, MOB4, ATXN7L3, GNAO1, BEX3, DYRK1B, MBNL2, ZBTB20, SEC14L1, MAPK8, PTPRO, ARID4B, CYLD, ADD3, NRXN2, OSBPL1A, KIAA0513, LYPD1, LUC7L, KCNAB2, DPH3, NCK1, SIRAL1, SCAMP1, TIAL1, AP2B1, KCND3, TSC22D3, P4HA2, RERG, RAB7B, SH3GLB2, GFI1B, CNOT7, TRAF3, RALGPS2, CAV1, VIPAS39, MYO1C, EGR2, AK1, MARCHF8, PHC2, PLEKHB1, AP1G1, PCBP3, C1orf122, PIK3R1, PORCN, CKAP5, HOMER3, CALN1, FHL1, RBM47, ATP6V1H, RTKN, ZNF384, BCLAF1, SEMA6C, MOSPD1, OCIAD1, DENND2B, SEMA6D, RXRG, DYNC1I2, LDB1, SPEG, RALY, PLP1, ETV1, FOXJ3, SRSF1, STAT3, MEIS2, C2CD5, DLG1, RBM39, MAGI3, ELMO2, KCNJ3, NF2, NTF3, OSBPL9, UBP1, SNAP23, EFTUD2, UAP1, PHF21A, GABPB1, FYN, DTX2, HNRNPR, CHTOP, SSX2IP, TMX2, SPTBN1, PCMT1, CPEB3, GRM8, CDIN1, MFAP3L, FOXP4, KRIT1, PREPL, SLMAP, SEMA6A, MAPK14, TMEM164, DLK1, LONP2, HNRNPA2B1, SCN2A, CNBP, OXR1
Column: 12864_2022_8429_MOESM5_ESM.csv--Unnamed_1
Caption: Among the 2**5**  Additional file 5 Size of each CDS orthology group concerning the 118 gene set (alternative UTRs). The additional file is an excel spreadsheet consisting of a sheet with, for each orthologous gene triplet and each CDS orthology group, the number of transcripts encoding a same CDS per species

Paper: PMC8933948
